Gene lists read by software from the paper's tables and supplementary files (Rummagene). Names were converted to human gene symbols, whatever the organism studied; row order is not kept.

Genes (25): DBN1, MYO5A, TPM4, MYH9, MYH10, ACTBL2, TMOD3, MYO1D, PARP1, MYL6B, ACTB, MYO6, MYH14, CUL4B, SPTAN1, ACTN4, HSPA9, CUL3, CUL2, ACTA2, GSN, BANP, CUL1, ACTG1, TPM3
Column: 13578_2023_987_MOESM5_ESM.doc-0-Gene_names
Caption: identify RBX1-interacting proteins in ATC cells using mass spectrometry. As shown in Additional file **5**  Additional file 5: Table S1. RBX1-interacting proteins in ATC cells using mass spectrometry

Paper: PMC9945352
